Paper: PMC7717703
Gene lists read by software from the paper's tables and supplementary files (Rummagene). Names were converted to human gene symbols, whatever the organism studied; row order is not kept.

Column: TAJU_18_1760589.nxml--Gene
Caption: mutations for severe hypospadias [29]. Additional findings, according to hypospadias’ severity, are detailed in **Table 1**  Four gene-pathway categories related to hypospadias according to severityAndrogen pathwaysARSRD5A2CYP17CYP1A1CYP3A4MAMLD1SF-1SRYSTSSTAROestrogen pathwaysATF3ESR1ESR2Growth factors pathwaysBMP4BMP7FGF8FGF10FGFR2HOXA4HOXB6Transcription factors pathwaysDGKKSOX9WT1
Genes (23): AR, ATF3, BMP4, BMP7, CYP17A1, CYP1A1, CYP3A4, DGKK, ESR1, ESR2, FGF10, FGF8, FGFR2, HOXA4, HOXB6, MAMLD1, NR5A1, SOX9, SRD5A2, SRY, STAR, STS, WT1
